Paper: PMC11002654
Source: Rummagene, which extracts columns of genes from supplementary tables. Genes are given as human symbols even where the study used another organism, and not in the table's order.

Column: v1.xml-Table_2-Gene
Genes (5): CD8A, LYST, SEMA3E, STAT5B, TTC7A
